Source: Rummagene, which extracts columns of genes from supplementary tables. Genes are given as human symbols even where the study used another organism, and not in the table's order.

Genes (27): ACVR2A, ARHGAP15, ARL5A, ARL6IP6, CACNB4, EPC2, FMNL2, GALNT13, KCNJ3, KIF5C, LYPD6, LYPD6B, MBD5, MMADHC, NEB, NMI, ORC4, PRPF40A, PTMA, QTMAN, RBM43, RIF1, RND3, RPRM, STAM2, TNFAIP6, ZEB2
Column: 41598_2020_73807_MOESM1_ESM.docx-2-Name
Caption: The statistical analyses (Table **S2**)  Supplementary Information

Paper: PMC7550345
